Source: Rummagene, which extracts columns of genes from supplementary tables. Genes are given as human symbols even where the study used another organism, and not in the table's order.

Genes (46): ADI1, ALPP, ANGPTL4, APLP1, AREG, CDH1, CDKN1A, CGN, CHD3, COL5A3, CXCL8, DDIT4, DUSP2, EGR1, EMP3, GRAMD1B, HDGF, HMGN2, HPCAL4, IFIT2, IGFN1, ITGA7, JADE2, LY6K, MAP2, MFGE8, MLST8, MYOF, NPR3, NR4A1, NUPR1, OASL, PCDH1, PDE2A, PGBD5, PHF19, PHOSPHO1, PKP3, PPP2R2C, PTGS2, SAT1, SERPINH1, SLC6A9, TGFBI, TNFRSF21, UNC13D
Column: thnov15p9091s1.pdf-1-gene_id

Genes (46): ANP32B, BANF1, CACNA1G, CCL20, CCN5, CREB3L3, CREB5, DUS3L, DUSP1, EPHB6, FGFR4, FOS, FOSB, FOXM1, G6PD, HDAC7, HMCN1, IFIT3, IGSF3, IGSF8, JAG1, KIAA0513, KIF20A, MARVELD1, MEPCE, MISP, MMP15, MPDU1, MTHFD1L, NFE2L3, NNMT, PARVA, PLK1, PLP2, PTPRU, SORBS1, SUMO3, SYDE1, TINAGL1, TMEM59L, TNFAIP3, TPPP, TRIB3, TRIP6, UBE2C, UFC1
Column: thnov15p9091s1.pdf-2-ENSG00000102317

Genes (50): ABCA3, ADGRB2, ALCAM, ATN1, BICDL1, BMP2, CAVIN3, CCN2, CHST2, CLDN1, COBL, DENND3, DLX3, ECPAS, EFNB2, ESPL1, FBLN5, FGFR1, GBP2, GDE1, HMGB2, HNRNPC, HSPB8, ITGA2, KEAP1, LRRC41, LY6D, MAN1A1, MUC1, NFKBIZ, NRGN, PARP10, PDZD4, PEBP1, PLA2G4A, PMF1, PPP1R14C, S100A16, SACK1H, SEPHS1, SERPINI1, SORBS3, SPINK6, STX11, TEF, TGFB1I1, TSPAN13, TUBA1B, U2AF2, ZNF469
Column: thnov15p9091s1.pdf-3-ENSG00000113739

Genes (48): AIF1L, AJUBA, BMF, C1S, CARMIL2, CCN1, COL1A1, CYP26B1, DNER, EHD2, FSTL1, GADD45GIP1, GAL, GDF11, GPX1, GSDMD, GTF3C6, HNRNPM, KIF2C, KIFC2, KLHL29, KREMEN1, LRFN4, LRRC61, MLXIPL, MMP17, NR4A3, NUCLEOLIN, PAQR5, PCSK1N, PDE4A, PER3, POLR2A, PPP1R14B, RALGAPA2, S100A2, S100A4, SLC12A3, SPAG7, THOC6, THRAP3, TMEM63C, TMEM86A, TMTC2, UGT1A7, UNC13A, WWC3, ZNF532
Column: thnov15p9091s1.pdf-4-ENSG00000088325

Genes (47): ABAT, ADAMTS7, AQP3, ARHGAP26, ATF5, AXL, BACE2, BIRC3, BMP6, CCNB1, EEF1A1, EEF1B2, GPR137C, GPR153, GTSE1, INPPL1, IRAK1, ITGA6, KCTD15, LMNB1, MGAT5, MKI67, NXPH3, OAS1, OTULINL, PATZ1, PCBP1, PCNT, RAN, RCC1, RCC2, RGMA, SERINC2, SH3PXD2B, SSTR1, ST3GAL1, STAT6, STEAP4, TK1, TMOD2, TNRC18, UBE2QL1, WIPI1, YBX1, ZBED3, ZBTB12, ZC3H7B
Column: thnov15p9091s1.pdf-5-ENSG00000133466

Genes (50): ADAM23, ALDH16A1, ALDH3B1, ANK3, ATF1, CALCOCO1, CCDC69, CDCA5, CDKN1C, CP, CREBBP, DIO2, EDA, GALNT10, IER5L, IFI44L, IFRD2, IL7R, INSIG1, KIAA0319, KREMEN2, KRT7, MCRS1, MICA, MORC4, MYORG, NOL3, PHLDA1, PREX1, PSAT1, RASD1, REPIN1, SET, SIPA1L2, SLC38A12, SNAP25, SNPH, SPAG5, SRCIN1, SRM, STMN3, TCIM, TIAM1, TNC, TRIM29, TSHZ2, TSPAN5, TUBB, UBTF, UHRF1
Column: thnov15p9091s1.pdf-6-ENSG00000073792

Genes (49): AMTN, ANXA3, APEX1, ARRDC4, BCLAF1, CCNB2, CDKN2A, CEMIP2, CENPF, CPM, DACT3, DHX9, DUSP5, EIF4G2, ENDOD1, ENO1, ETV4, FGFBP1, FLOT2, GAPDH, GMEB2, H2AX, HNRNPA3, IDS, IGFBP6, KCNC3, LTBP1, MZT2A, NR2F1, NUCKS1, OBSL1, PCBP2, PEF1, PFN1, PITX1, PUF60, RAVER1, RCC1L, RNH1, SHMT2, SHROOM2, SLC29A4, SMARCB1, TGFA, TP53, TRA2A, TRIP13, VASH1, VPS51
Column: thnov15p9091s1.pdf-7-ENSG00000138944

Genes (48): ACSL1, AKT1S1, ATXN2L, C1R, CAD, CDA, CDC25B, CDK2AP1, CLCF1, CYFIP2, DEFB1, DGAT2, EEF1A2, FGF2, GDA, GPATCH4, HNRNPUL1, IFITM3, IGF2BP1, IL11, IL3RA, JDP2, KAT6B, KRT16, KRT8, LRRC3, LYPD3, MED24, NEFH, NME4, NSD1, PGPEP1, PLIN2, PSMB6, RCN1, RGL1, RIMS3, SH2D4A, SLC4A8, SMARCD1, SORT1, TANC2, TTLL7, VPS52, XYLT1, YBX2, ZFR, ZNF428
Column: thnov15p9091s1.pdf-8-ENSG00000050165

Genes (48): AGMAT, AKAP12, ANP32E, ARFGAP2, ATP8B1, C1QBP, CASC3, CD55, CDCA3, CHST11, EFEMP1, EMG1, EXT2, FOXO1, FTH1, GJA3, GLRX, HABP4, ICAM5, IFI35, INPP5F, KIF18B, KRT81, MARS1, MAZ, METRN, MYO19, NACA, NATD1, NOB1, NPM1, NRG2, NTN1, PBX2, PPM1L, PSCA, PSMB10, RASD2, REPS2, RPL10, SACK1D, SCPEP1, SLC22A17, SLC2A4RG, SYT7, TP53I11, TROAP, WFS1
Column: thnov15p9091s1.pdf-9-ENSG00000128272

Genes (51): ALDH3A1, AMOT, ANXA8, B4GALT2, CDC14B, CHMP1B, CZIB, EGFL7, ENTR1, FIZ1, GALNT6, GSN, HMGB1, HNRNPR, HSPB1, ILF3, KIF21B, KIF23, L1CAM, LDHA, LIPH, LOXL2, MAP3K6, MCM5, MTUS2, MZT2B, NCAPH, NOVA2, NRCAM, NTRK2, OLR1, PAG1, PLS1, PRKAR1B, PSMB8, RPRD2, RPS27A, S100A3, SCARA3, SH3PXD2A, SLC17A7, SSRP1, STOML2, SUMO2, TFR2, TMSB4X, TNS3, TNXB, TP53INP2, WDR13, WIZ
Column: thnov15p9091s1.pdf-10-ENSG00000104936

Genes (48): AKR1B1, ARHGAP20, AVEN, CDK4, CIT, CIZ1, CLCN4, CLIP1, CTIF, CYC1, CYP4F22, DNAJC12, EVPL, FAM171A2, GOLGA7B, GOLIM4, HNRNPH3, IFIT1, KAT2A, KIF26A, KLF4, KRT18, MAML3, MCM7, MED16, MGST3, NCCRP1, NT5E, PPIA, PRDM11, PSPH, PTPA, RAB11B, RANBP1, REEP1, SEMA3A, SEMA6B, SLC48A1, SRGN, SRSF4, STING1, TMCC2, TOR1A, TUBA1C, VDR, VPS72, VSIR, ZCCHC24
Column: thnov15p9091s1.pdf-11-ENSG00000125726

Genes (50): ABLIM3, ACIN1, ANXA2, AOPEP, ARC, ARID1A, BEGAIN, BIRC5, BRD8, C12orf75, CDCA8, CKAP5, CYSTM1, DENND2B, DHRS3, EFHD1, GAB2, HBEGF, HCFC1, HINT1, HIRIP3, HJURP, HNRNPD, IRAK2, LGALS3, LRRK1, MAFK, MAOA, MFSD2A, MMP13, MRPS7, NOP56, PECAM1, PLCE1, QTRT1, RPSA, SEZ6L2, SF3B3, SLC9A7, SOAT1, TIMELESS, TIMM44, TP53I3, TSR1, VEGFA, WDR6, ZBTB2, ZC3H4, ZFX, ZNF629
Column: thnov15p9091s1.pdf-12-ENSG00000140105

Genes (47): ADNP, AMIGO2, AP1M2, ASPSCR1, C12orf57, CDH13, CKS1B, COL5A1, CPSF7, CTSV, DACT1, EGR3, ENTPD2, GPR37, GRIN3B, HGH1, HNRNPA1, HNRNPA2B1, IL27RA, JRK, KPNA2, MRAS, MYH14, MYO10, OLFM2, PBRM1, PKN3, PLEKHH2, PTMS, RABEP2, RFLNB, SCML1, SLC1A1, SMAD6, SMARCD3, SMG9, SNAI1, SUV39H1, TMEM250, TRIM28, TRIM47, TSPO, WHRN, XBP1, XPR1, YWHAE, ZC3H12A
Column: thnov15p9091s1.pdf-13-ENSG00000132507

Genes (50): AFDN, ALYREF, ANKRD33B, ANXA1, ATP5MC2, CCDC102A, CDCP1, EREG, FLII, FRY, GTPBP6, HNRNPK, IER3, ITGA11, IVD, KPNB1, MALL, MAPT, MARCOL, MRPL11, MRPL28, NGFR, PCK2, PCSK1, PEAK1, PIK3R1, PKP1, PODXL2, POLE4, PPARA, PRADC1, RAI1, RBX1, RCCD1, REEP6, RGS9, RPL30, RTN4RL2, SH3GL3, SLC9A9, TCOF1, TNFRSF1B, TPI1, TPM2, USE1, USF2, VGF, VLDLR, WSCD1, XRCC6
Column: thnov15p9091s1.pdf-14-ENSG00000125977

Genes (46): AURKB, CCT5, CDC20, CHD5, CSF3, CSPG5, CTBP1, CXCR4, DUSP6, DYRK1B, EDEM2, EHMT2, ETV5, FAU, FOXRED2, GTF2I, HAP1, HNRNPU, HSPBP1, IGFBP5, KIF4A, KLF2, LGI3, LIPA, LMCD1, MID1IP1, MRPS18B, NDUFB2, NDUFS6, NEU1, NME1, PDZD7, PPARGC1A, PRR12, RBM8A, RFX1, RHBDL3, S100A6, S100P, SLC25A20, SYNCRIP, TMEM158, TRIM2, TSPAN33, UCHL1, WDTC1
Column: thnov15p9091s1.pdf-15-ENSG00000065911

Genes (50): ARL4C, ATOSB, BRD9, C8orf33, CAPN1, CCNA2, CHAC1, COL4A4, CYP1B1, DPP3, DTX3, ELOVL3, FAIM, FANCD2, FN1, FOXC2, GNAL, JPH1, KDM1B, KDM7A, KIF22, KITLG, KPTN, LANCL2, LPCAT3, LSM7, MARCHF3, MBD3, MGAT4A, MMD, MRPL51, NECTIN1, NFIC, NQO2, PEG10, PFAS, POLDIP3, PRDX3, PTPRM, RNF145, RPL14, RPS4X, SLC36A1, SPATA2L, SRC, TFAP4, TMEM132A, TUBB6, TWIST2, YDJC
Column: thnov15p9091s1.pdf-16-ENSG00000079308

Genes (47): ADGRL2, ARMC6, ASXL1, BCS1L, BTF3, C8orf82, CYP1A1, CYP27C1, DHRS2, DOCK4, DPP7, DYNC2I2, ELMOD1, EML5, EPS8L2, EZR, FOXN3, FZD10, HCN3, IFI6, IGFBP4, KARS1, MED12, MTG2, MYO6, NANOS1, NDUFAF8, NELFCD, NRIP3, NUP188, OCLN, PCSK6, PDAP1, PES1, PPFIA3, PSMC5, RPS6KA2, RPS6KA4, SEMA3C, SLC17A5, SMC1A, SNRPF, STXBP1, TARBP2, TMED1, TONSL, YPEL5
Column: thnov15p9091s1.pdf-17-ENSG00000196159

Genes (51): ALOX5, AURKA, BCORL1, BTBD6, CASP1, CENPV, CHTF8, CRTC1, DCTD, DDRGK1, DDX56, DMTN, DNAJB12, EDIL3, EWSR1, FBXW4, GTF2IRD1, HES2, HNRNPL, ITGA1, ITPKB, MOB3B, MRPL49, NDUFB9, NMRK1, NOTUM, NT5C, PHPT1, PKM, PLCXD2, POLR2G, PSD3, RPL27A, RPL29, RPL35, RPL36, RPL6, RPL7L1, RPS14, SAPCD2, SDC2, SESN3, SLC3A2, SRSF6, TACC3, TAF15, TDRKH, TPD52L2, TRIM9, WDR18, YARS1
Column: thnov15p9091s1.pdf-18-ENSG00000165916

Genes (48): ACP3, AHNAK, ALDH1A1, AP5S1, APOBEC3C, CARMIL3, CBX5, CHST1, CREG1, CRIP2, EFNA1, EIF3B, EIF4G1, FAM131B, FPGS, G6PC3, GARS1, HNRNPDL, KAT7, MRPL15, MRPL21, MRPL27, MRPL45, MRPL54, MRPS15, NCOR2, NR4A2, NXPH4, PDCD5, PLIN4, PPRC1, RBM10, RPL13A, RPS27, RPS9, S100A11, SAMD5, SERPINE1, SMARCA1, TBC1D1, THBS1, TIMM50, TNFRSF9, TSPAN15, TUBB4B, UBAP2L, WDR74, YAP1
Column: thnov15p9091s1.pdf-19-ENSG00000137198

Genes (52): AARS1, ARHGAP1, ATG4A, ATP8A1, BRICD5, COL13A1, COL6A2, CORO2A, CXCL1, DDX54, ECI1, EFR3B, FHOD3, FUBP1, FYN, GPI, H2BC12, HCN2, HES7, HNRNPF, HOXB7, HYCC1, IFITM2, LMNA, MBNL3, MYCL, NLRX1, PDCL3, POLDIP2, PPP2R1A, PQBP1, PRRC2A, PYM1, QRICH1, RAB29, RAB3A, RPL18A, RPL35A, RSL1D1, SMAP2, SPINT1, SRSF3, SURF2, SYTL2, TGFBR2, TLE5, TMEM151A, TRIM65, TSR3, XPOT, ZFP64, ZNF362
Column: thnov15p9091s1.pdf-20-ENSG00000142039

Genes (44): ACAT2, ASMTL, ATP10D, BTBD2, CITED2, CNN3, CRLF1, DDX42, DKC1, DTYMK, EIF4B, EIF6, ENPP1, ESYT3, ETS2, FHDC1, GM2A, GRWD1, INCENP, JUN, KIFC3, LIX1L, MRTO4, NARS1, PCYOX1L, PIMREG, PLEKHG4, PPP1R8, PSMA7, PTBP1, RAB26, RASSF6, SCN1B, SPIRE1, SRPX, SRRM2, SSBP1, SYNE3, TCF3, TEAD2, TELO2, TPMT, TSPAN10, ZNF219
Column: thnov15p9091s1.pdf-21-ENSG00000121774

Genes (50): ACHE, AKT3, ANKRD24, ARHGAP23, ARSB, ATP5MF, BMAL1, CCT3, CDC42EP1, COIL, DDX6, DNMT1, ERO1B, FAM184A, FGFR3, FITM2, FZD4, GTF2F1, HSP90AB1, HSPA8, IDH3B, IL18, ITFG2, KDM3B, L3MBTL2, LRIG1, MAP3K11, MLLT6, MTSS1, MYL6, NCAPD2, NRXN2, PRPF6, RABGAP1L, RBM23, RPL12, SASH1, SETDB1, SGF29, SLC2A13, SLC7A5, SNRPC, TCF25, TLE4, TMEM14A, TSPAN9, UNG, ZMYM3, ZNF358, ZSWIM5
Column: thnov15p9091s1.pdf-22-ENSG00000133816

Genes (50): ANXA8L1, ARID1B, ATL3, BCL7B, BRPF3, CAPNS1, CARS1, CCDC68, CDT1, CEBPD, CHPF, CKB, COMMD4, CORO6, CPT1A, DBP, DNM3, FZD2, GCN1, GEMIN4, GRK3, GSDMB, HAX1, IER2, ITPRIPL2, MBOAT7, MORF4L1, MSMO1, NDUFS3, NSD2, NUB1, PDE8A, PIGH, PRRT3, PTCH1, PTPN9, RAB3IP, RACGAP1, RPL19, RPL21, RYR1, SLC25A23, SLC5A6, SPHK2, ST3GAL5, TFCP2, TMCO4, TSC22D3, ZDHHC11B, ZNF787
Column: thnov15p9091s1.pdf-23-ENSG00000169718

Genes (45): AIP, ANOS1, AP3B2, ARL6IP1, BHLHE41, CYB561, DDHD1, DTX4, EGR2, EML6, EPOR, GABBR1, GPR87, KCNC4, LARP1, LMBR1L, LMTK2, LTAP1, MAP2K3, MISP3, NEO1, NFYC, NIBAN1, NSMAF, NSUN4, PARP9, PIK3CD, PNPLA2, PPM1H, PSMB5, PTPN23, RIN3, RPL37, RPS15, RPS6KA3, SAP30L, SCD, SLC25A27, SUSD1, TMEM120B, TXNDC16, WFDC2, ZC3HAV1, ZFP36L1, ZNF710
Column: thnov15p9091s1.pdf-24-ENSG00000169715

Genes (46): ACSF2, ADM2, AKAP13, ARL14, BAG1, CCDC12, CNBP, CSRP2, CYLD, CYP4F12, DLL4, ECSIT, EVI5L, FAM219A, FOXO6, FTL, FUCA2, FZD1, GLI3, GNAO1, GNS, GTF2IRD2B, HAPLN3, HLA-DMB, IGF2R, IKZF4, KIAA0040, LUC7L2, LYPD5, MYO1G, NAA60, NEFL, PDLIM5, PHETA2, PHGDH, PMEL, RPLP0, RPS23, RPS24, SLC1A5, SMYD5, SP8, TCF7, TNFAIP6, TXNRD2, WDR33
Column: thnov15p9091s1.pdf-25-ENSG00000160679

Genes (46): ANKRD9, APOL6, ARMC5, BRD2, CCDC22, CPEB4, CRMP1, CSF1, DAZAP1, DHRS7, EBF4, EFTUD2, ERBB2, FRRS1, GDAP1, GRHL1, HPSE, IFT27, ITPA, MAP2K7, MGST1, MLF1, NCOA5, NGRN, NPTXR, NSMF, NUDT11, NUMA1, PACSIN3, PICALM, PPIE, PSMD5, RAB37, RBMX, RETREG1, RPL39, SEMA5A, SF3A2, SLC2A4, SMARCA4, SNRPD1, TARS1, TC2N, UGDH, ZFYVE28, ZHX3
Column: thnov15p9091s1.pdf-26-ENSG00000126698

Genes (51): ABHD15, ACKR3, ADRB2, ANLN, APRT, ARFGEF3, ARG2, ATP5F1B, AZIN2, BCL9L, BLVRB, BOP1, CADM4, CAMKK1, CAPRIN2, CCDC137, CHRM4, CNP, CSTB, DDX5, DHX30, DTX3L, ELAPOR2, HSPD1, INAFM2, KCNH2, KCNK15, KIFAP3, MARCHF9, MCOLN1, MIDN, NRDE2, NTNG2, ONECUT2, PAIP1, PER2, PRMT1, RPS12, RPS2, SNRNP40, SNRPE, SPTBN2, TIMCC, TOP2A, TRAPPC2L, TRMT61A, TSPAN12, VPS35L, ZDHHC23, ZNF777, ZYX
Column: thnov15p9091s1.pdf-27-ENSG00000038532

Genes (46): AKAP8, C1orf21, CDKL5, CDKN2C, CHMP2B, CRAT, CSDE1, CTPS2, EIF4EBP1, EPB41L5, FABP4, FAT1, FLNB, HPGD, INTS14, IQGAP3, KANSL2, MAP1LC3B, MAPK8IP2, MARCHF4, MDGA1, MRPS2, MYG1, MYH15, NCSTN, NIP7, NKX6-1, NMI, NOP53, PABPC4, PHB2, PHLDA2, PIF1, PRPF8, PRR19, REEP2, RPL7A, SCAF1, SETD1A, SHROOM1, SLC25A6, SYNE1, SYNPO2, TYMS, ULK1, UTP4
Column: thnov15p9091s1.pdf-28-ENSG00000110107

Genes (51): ACSBG1, AFAP1, AK4, AMOTL1, ANKRD11, APOL2, ARHGEF17, CAP2, CASP9, CDC25C, CENPH, CHRD, CNOT2, DNPH1, FAAP100, FCHO1, GNPDA1, HOMER3, HSD17B4, KIF5C, LIFR, LINGO1, LRATD2, MBD6, MEA1, MOV10, MRPL3, MSN, MTX1, MYO15B, P3H2, PABPN1, PANX2, PPP2R3A, PSMB7, RPLP1, RPS11, RPS6, SAMHD1, SLC67A1, SMYD2, SNRPA1, SRP68, STX1A, TESMIN, THOP1, TMEM205, TNFRSF12A, TOP1MT, ULBP2, UNC5B
Column: thnov15p9091s1.pdf-29-ENSG00000146731

Genes (48): AGFG1, BAIAP2, BAMBI, CAPN2, CAPN5, CD151, CDYL2, CERS2, CHST7, CLU, CTCF, DCLK1, DDB2, EIF3A, EXOSC10, FAM3C, FHL2, HMGCS1, ITPR2, JPT2, JUNB, LASP1, LRBA, MID1, NBEA, NIPAL3, NUDT14, PAICS, PCBD1, PITPNC1, PLPPR4, PRSS21, RABL6, RACK1, RPL10A, RPL37A, RRAGD, RTL6, SERPINB6, SNRPA, SNX5, SPRY4, SUPT16H, TFDP1, THG1L, TMEM101, UPF1, ZBTB7B
Column: thnov15p9091s1.pdf-30-ENSG00000158201

Genes (47): ADAM22, ADGRA3, AIMP2, ANP32A, AVPI1, BAG2, BICC1, C1orf116, CALU, CENPN, CLMP, CNTNAP1, CYP27B1, EDN1, ESPN, GALNT9, GPR27, GSTA4, HERC1, HIGD2A, HSD17B7, ITGA5, LPL, MCRIP1, MPHOSPH9, NDRG4, NFIX, PAF1, PCIF1, PHF23, PKP2, POGZ, POMGNT2, PPM1J, RPL32, RPL4, RXRB, SART1, SCAMP5, SETMAR, SHMT1, SPOP, SQOR, TLE1, TPST1, UNK, ZWINT
Column: thnov15p9091s1.pdf-31-ENSG00000159176

Genes (51): AQP1, ARHGAP11A, ATF7, AXIN1, BCL3, BCL7C, CASZ1, CAVIN1, CDCA2, CDON, CIRBP, CMTM8, CPED1, CTDSP1, DDX1, DPF2, ELP5, GCOM1, GFER, ID1, KIF13B, LARS2, LYST, MKNK2, MSL1, MSRA, MYO1D, NAT10, NDC80, NOCT, OSTF1, PCBP3, PHF2, PLEKHA6, POM121C, PUS1, RABEPK, RALGAPA1, RBM20, RNF24, RPL23A, SCARB2, SELENOH, SPR, SYNGR1, TBC1D8B, THOC5, TIMM13, TRIM8, USP2, UXT
Column: thnov15p9091s1.pdf-32-ENSG00000039560

Genes (47): ABCG2, ACTB, ARHGEF16, BDNF, C2CD2L, CCNF, CPNE1, CUL7, EPB41L2, FABP3, FBLIM1, FDX1, FUCA1, GPKOW, HS3ST3B1, LIG3, NCAPG, NME6, NR1H2, NUP107, OPN3, PARP3, PHF5A, PLEKHG4B, RAB34, RAI2, RPL22, RPS8, SBK1, SGTB, SLC7A2, SNRNP200, SPOUT1, SREK1IP1, STK38L, SUSD4, TAF6L, TFAP2A, TOMM22, TRAK1, TRIB2, TRIM62, TRNP1, TUBB4A, VIP, ZMYND11, ZNF503
Column: thnov15p9091s1.pdf-33-ENSG00000033050

Genes (47): ADAMTS1, AHR, ATP5IF1, AURKAIP1, CA9, CERS6, CTPS1, DHX37, DUSP15, EIF3D, EP300, ERC2, FAAP24, FOXF1, FRAS1, HDLBP, KANK2, KANSL1, LARP6, MAEA, MAP3K8, MGAT5B, MGLL, MME, PTGS1, RBFOX2, RBM25, RNF157, RPL7, RPS19, SAMD4A, SDF2L1, SH2B3, SLC25A42, SLC41A2, SPC25, SRSF2, TACO1, TAGLN2, TM9SF4, TMCC3, TMEM185B, TRMT112, VAV2, WNT5A, WWP2, XRCC5
Column: thnov15p9091s1.pdf-34-ENSG00000232472

Genes (49): ADAR, AP1M1, APOL1, ASIC1, BIRC7, BSN, CES2, CFD, CLN6, COL4A1, ECH1, ERAL1, FAP, GCA, GCNT1, GEM, GMEB1, H2AZ1, HSPA9, KAT5, LSM12, LTA4H, MACROH2A2, MAFA, MRPL58, MSLN, NEDD9, NOG, NPRL3, NUP50, POLD1, PPL, PRKACA, PRMT2, RASA3, RIMKLA, RPS3A, SATB1, SCIN, SERBP1, SLC16A1, SLC44A1, SPTLC3, SRSF7, TMEM39B, TSPAN4, ZBTB7C, ZNF365, ZNF444
Column: thnov15p9091s1.pdf-35-ENSG00000139971

Genes (50): AKT2, ASAH1, BCAS4, BHLHE40, CACNA2D2, CC2D2A, CCM2L, CDK16, CFLAR, CSE1L, CTDNEP1, DDR2, FLNA, GOLGA1, GPX8, GTF3C2, HMGN5, HS6ST2, HSPA4L, HTRA3, IGFL2, KHSRP, KMT5B, LRP2, LRRC28, MAL2, MB, MN1, MRPS23, MYD88, NCALD, NPAS2, PCDH12, PLEKHA8, PLXNB2, POGLUT3, PTRHD1, RAD21, RNF144A, RUFY1, RUNX3, S100A9, SKAP2, SPIN1, ST6GALNAC4, SULF2, TLCD3A, TLL2, TSSC4, UNKL
Column: thnov15p9091s1.pdf-36-ENSG00000169193

Genes (49): ABCG1, AMN1, ANO4, ARHGEF2, ARSA, ASS1, BEX2, CCT7, CD320, CDC45, CSRNP1, CTBP2, DCBLD2, DHRSX, DOP1B, ERBB4, GALNT16, GOLM1, GTF3A, HARS2, HSP90AA1, IFNGR1, IRF7, LGMN, LMNB2, MAGOH, MBOAT2, MYL6B, NONO, PCSK9, PLPPR2, POLE3, RFX5, RPL3, RPS7, SCYL1, SEMA4C, SH2D3C, SLC27A1, SPAG9, SPTB, STRN4, TCERG1, TCHP, TMPO, TOP1, TRUB2, VPS13D, ZCCHC2
Column: thnov15p9091s1.pdf-37-ENSG00000150593

Genes (45): ADAM19, AMOTL2, BYSL, CDK10, CEBPA, CGNL1, DMD, DUSP23, ECHS1, EIF3I, EXTL3, GPX7, HACE1, HERPUD1, IDI1, ITGAV, KANSL3, MAPRE3, MGRN1, MPV17, MRPL16, MTHFD1, NDUFS5, NELFB, NFKB2, NR6A1, PELI1, PIR, PPM1K, PYCR3, RALGPS1, RHPN1, RNF182, RPL11, RPL31, SLITRK6, SP2, STT3A, SUCNR1, TMEM238, TNIK, TRA2B, VWA5B2, WDR4, ZNF516
Column: thnov15p9091s1.pdf-38-ENSG00000181929

Genes (46): ALDH1A3, ANG, ANXA6, APOE, CCNE1, CDKN2B, CNPPD1, DHCR7, DNAAF5, DPYSL3, EDEM3, FKBP14, FKBP7, GANAB, GCH1, GJA1, IDH3A, KCTD12, LMX1B, LPCAT2, LTBR, LZTS2, MRM3, MYPN, PEX1, POLR2C, PRKAR1A, PSMC4, PTMA, RAB11FIP1, RARG, RPL13, RTL5, SCAF8, SCN4B, SLC22A5, SMAD9, STAG2, SYTL3, TAX1BP3, TMOD1, TOE1, USP21, UTP20, UXS1, ZNF618
Column: thnov15p9091s1.pdf-39-ENSG00000198162

Genes (46): AAR2, ANKLE1, ATP11B, BEX3, CDH24, CENPM, CLIC1, EML4, ERH, GALNT18, GET3, H3-3A, IL1RAP, KIFC1, LRP10, LRRC1, MED25, METAP2, NIBAN2, NRP1, OSBPL7, PODXL, PPP1R12B, PPP4R4, PRKAR2B, PRR11, RPL18, RPL34, S100A13, SCN3B, SEMA3B, SESN2, SFN, SLC49A4, SOX9, SPINK5, STEEP1, TFAP2C, TMEM184A, TUBB2B, TXN2, VWA5A, WDR82, WDR90, YJU2, ZFAT
Column: thnov15p9091s1.pdf-40-ENSG00000247199

Genes (51): ADH5, ADRA1B, ANTXR2, ARFRP1, C11orf96, CDH18, CHPF2, COG1, DOHH, FKBP5, FNDC10, FOXP2, G3BP1, GGH, GNL3L, GNPTAB, GPR161, HAVCR2, HMOX1, HMSD, HSPE1, IGFBP3, IL18R1, KALRN, MEGF9, MRGBP, MRPL52, MRRF, MTCH2, NFKBIL1, NUCB2, PPP1R3G, PRRG4, RAPGEF5, RASL10B, RBM22, RBM42, S1PR3, SLC39A10, SNAI2, SNRNP70, SNRPB, SPHK1, SPRY3, SRP72, SRSF5, SUSD6, TSKU, UBE2Z, USP4, ZNF579
Column: thnov15p9091s1.pdf-41-ENSG00000109062

Genes (45): ANK2, ARHGAP29, ARHGDIA, BCAT2, BCO2, BUD13, C2CD4A, CAPRIN1, CHCHD1, COX6B2, DCAF1, DDIT3, DELE1, DYNLT1, ERBB3, FANCI, FCF1, GLIPR1, GLUL, GPD1L, IQSEC1, ISG15, KNSTRN, LAMC3, MAN2A1, MCM4, MRPS27, MTA2, NOP14, NUDT15, PDGFRL, PKMYT1, PLA2G12A, PLAAT4, RAB3GAP1, RCN3, RPL5, SLC2A1, SON, STAT4, TFCP2L1, TMC6, TTLL12, TXLNA, YTHDF2
Column: thnov15p9091s1.pdf-42-ENSG00000138316

Genes (45): ABCA7, ANAPC15, ARHGEF39, ARL14EPL, CCDC51, CCT4, CHMP6, CUL4A, DHRS9, DRC8, ENO2, EPB41L1, FERMT1, FYB1, HIVEP3, HMGA1, HSPA12A, IKBKG, JAKMIP2, MUC3A, MYBBP1A, NECTIN3, NEK2, OTUB1, PARM1, PFKL, PIP4K2B, PLK4, PPIL2, RAD23B, RBM5, RHNO1, SH3BGRL2, SHCBP1, SLC19A1, SLC39A8, SMIM7, SP5, SUN2, THOC3, TNPO2, TTC9, VCP, VEZF1, WASF2
Column: thnov15p9091s1.pdf-43-ENSG00000005187

Genes (48): ACOT2, ANKS6, ATAD3A, CCAR2, CDCA4, CFL1, DCPS, DNAJC6, EDF1, EFNB1, EMC10, ENTREP1, GFI1, GNB1, GPC2, GRIK2, IFITM1, IMPDH2, LIG1, MRPL37, NDUFB7, NHP2, NMT1, NNT, NOMO2, OAS3, PA2G4, PCNX1, PDK4, PSMB3, PTGER4, RASSF1, RPS13, SHC4, SLC35H1, SLC45A1, SLC6A17, SRRT, STIM1, SURF6, TDRD7, TET3, TGM2, TMEM178B, TMEM62, TMEM8B, VAPA, ZFYVE1
Column: thnov15p9091s1.pdf-44-ENSG00000232573

Genes (43): ACTR3C, AHCY, ANKRD36C, AVPR2, C5, CAMK2N2, COL18A1, CPSF1, DAZAP2, DIPK1A, EI24, ETFDH, GIPR, HACL2, HIP1R, HOXA13, IARS1, IL17RD, IQANK1, KCNH3, MAPK8IP1, MPP7, MRPL9, MRPS26, MRPS34, NFE2L1, PDE5A, PIGW, PLAGL1, RRP1, SATB2, SLC38A10, SLC45A4, SMIM30, SMPD1, SPINDOC, SPINK13, SPTBN1, SYP, TNFRSF1A, TTC38, WDR77, ZNF467
Column: thnov15p9091s1.pdf-45-ENSG00000126561

Genes (44): ABHD14B, ADGRL1, BASP1, BCL2L11, BMP8B, CD163L1, CPA4, CYSLTR1, DDX51, EIF2D, ELFN2, GABARAPL1, GBP3, GFM2, GSR, GYG2, HEY1, KDM4A, KHDRBS3, MAU2, MECP2, MMP2, MRPL20, MXD3, NSUN5, OGFOD3, OSBPL6, PAM, PBK, PCCB, PDS5A, PLS3, PPFIBP2, RIOX2, RPS19BP1, RRP7A, RYR2, SF3B2, SH3RF3, SSBP2, SZRD1, TMEM43, ZC3H7A, ZNF282
Column: thnov15p9091s1.pdf-46-ENSG00000136111

Genes (45): ACAD9, ADAMTS6, ARAP3, BCKDHB, CANX, CHCHD5, CHD8, CLMN, CLTA, COA7, COPRS, CPSF2, DLL1, DLX2, ETV1, FA2H, FBXL19, FRMD6, GSDME, HFE, INPP5K, LIPG, MAPK1IP1L, NKD1, NPC1, NXPE3, OXSR1, PEMT, PIGN, PLEK2, PPARGC1B, PPP1CA, PSMC1, PSMD10, RFX7, RPL38, RPL41, RPS5, SOWAHC, THRB, TLN1, TMEM230, TOB2, TRERF1, ZNF488
Column: thnov15p9091s1.pdf-47-ENSG00000214253

Genes (46): ALDH3A2, ALKBH4, ANKH, ARAF, B3GAT3, B9D2, C12orf43, CCDC80, CCK, CCSER2, CDK12, CISD3, CLGN, DOCK6, EBNA1BP2, EEF1D, EFNA3, EPHB2, FOXS1, HELZ2, IQGAP1, KIDINS220, KMT2B, LENG8, MAST1, METTL23, MRPL12, NDST1, NDUFB11, NRF1, OLFML2A, PALM3, PAQR8, PELI2, PITPNM2, PRSS12, PSMB4, RAB38, RAD23A, RPS21, SRRM4, TXN, VDAC1, WDR26, ZDHHC2, ZNF740
Column: thnov15p9091s1.pdf-48-ENSG00000167986

Genes (44): AFAP1L2, ATP6V0B, ATXN3, B3GNT2, B4GALT4, CD83, CHCHD7, CHST14, CSF2RA, DEPTOR, DMKN, EIF4EBP2, EXOSC4, EXOSC5, FAM43A, FBXW5, GK, GNG4, GSS, HES6, IGFBP2, ITGAE, KIF11, KIF14, KRT10, MBP, MCM3, PELP1, PGAM1, PISD, POGLUT2, PXYLP1, SAP30BP, SDHD, SF3A1, SLC25A10, SLC37A1, SMCO4, SPRYD3, SRRM1, TEDC2, TM9SF1, TUFT1, UST
Column: thnov15p9091s1.pdf-49-ENSG00000137288

Genes (49): ABHD6, ASPHD1, ATP5ME, C11orf86, C2CD2, CAPZB, CDKN2D, CHEK1, CLK2, CTU1, DDX23, DDX28, DOP1A, EFHC1, FAAP20, GLB1L2, GPER1, GSTM3, H2BC21, HSPA2, IGF1R, IRF2BP1, KLHL35, LGR4, MAP4, NACC2, NCR3LG1, NDRG1, NELFE, OAF, POLR3C, PSMC6, RPRD1B, SF3A3, SLC75A1, SQSTM1, STX7, SYNC, SYPL2, THSD4, TRMT2B, TSR2, UBA52, UBC, VEGFB, VIM, WDR5, XRCC1, ZNF16
Column: thnov15p9091s1.pdf-50-ENSG00000053747

Genes (46): AATF, ABCF1, ARHGAP39, AZGP1, BDKRB2, CNPY3, CNTROB, CPSF6, CRYBG1, CSTF2, CTSC, DEAF1, F2RL1, FKRP, HNRNPH1, IL1R1, KIF15, KLF7, KLHL2, MAP1A, MTRFR, MXD4, NGDN, NPNT, PHACTR4, PPCDC, PPP4R3A, PRDX2, QARS1, RBBP6, RBM4B, RNPS1, SDC4, SERINC5, SLC12A2, SMARCC1, SREK1, SUGP1, TCEA2, TMEM258, TNS2, TTC27, TXNDC15, USF1, YWHAZ, ZCCHC3
Column: thnov15p9091s1.pdf-51-ENSG00000106682

Genes (48): ACSS2, ATP13A3, BUB1, BUB3, C11orf58, CASP14, CFH, CLIP2, CYP3A5, DNAJB5, DOLK, E4F1, ERMAP, F11R, FARSA, GDPD5, GLI1, GRB7, HCN4, HEMK1, HMGN1, IFI16, IL1B, ITGB1BP1, LDHB, MAGOHB, MAN1C1, MRO, NAIF1, OFD1, PARP14, PDK3, PHACTR2, PLOD3, PRCP, PRMT5, RAPGEF2, RIPK2, SAE1, SLC25A21, SNX17, STAG1, TEAD4, TMEM222, UBA7, UBL4A, ZNF843, ZSWIM8
Column: thnov15p9091s1.pdf-52-ENSG00000185475

Genes (42): ABHD14A, ADCY1, APBB2, ARRDC3, C11orf68, CARD6, CLCN5, CSK, DNAJA1, EDEM1, ERV3-1, ETFBKMT, EXOC6B, EXOSC6, GJB2, IFFO2, LTBP3, LZTS3, MACROH2A1, MEF2C, MFAP2, MRPL23, NBDY, NKX2-8, NLGN2, PCBD2, PDGFD, PPP1R21, RAB1B, RPS25, SF3B1, SLC25A3, SLC39A4, SLX9, SPCS2, STN1, SYTL5, TACC1, USP5, VPS35, ZNF592, ZNF768
Column: thnov15p9091s1.pdf-53-ENSG00000140854

Genes (46): AK1, ARHGEF40, BRD1, CARM1, CAV1, CCDC71L, CCT2, CLEC2B, COQ7, DDX60, DMAC2, DNAJC11, DST, ECT2, EXTL2, FEZ1, FGFR2, FZD3, GAREM1, KBTBD2, LDLRAD4, MACROD1, MLH1, MTURN, PLAG1, RAB31, RANGAP1, RASIP1, RCAN2, RPL24, RPS3, SCAMP4, SLC2A12, SLC45A3, SLC6A6, STIM2, SUN3, TEDC1, TMEM102, TMEM52B, TMEM87A, TNFRSF10D, TRPM4, TTC17, ULK3, ZDHHC11
Column: thnov15p9091s1.pdf-54-ENSG00000106771

Genes (45): ABHD2, ALX4, B3GALT6, BBS9, BCL11A, BRINP3, CAMKK2, COL12A1, DDX39A, DIXDC1, DPF3, DUSP12, ENDOG, ENTREP3, FAM171B, GLE1, HLA-F, ISG20, KCND1, LAGE3, LIMD2, MAD1L1, MAP4K4, MLKL, NABP2, NACC1, NEDD4L, NOTCH1, PAFAH1B1, PAFAH1B2, PDF, PIGO, PPP1R16B, PXMP4, RMC1, RNF34, SF1, SLC38A1, SLC7A1, SSNA1, UBE2L6, USP19, XAB2, ZDHHC4, ZZZ3
Column: thnov15p9091s1.pdf-55-ENSG00000001617

Genes (44): ABHD5, ACSS1, AKIP1, ANXA4, CHRAC1, COL16A1, COPS6, CTNND1, DCAF16, DMXL2, DPY19L1, EBPL, EIF4A3, FHL1, FHOD1, GGNBP2, GLCE, GUCY1A2, HNRNPAB, MAGI1, MAP2K2, MEGF8, MRPL18, NAV3, NDUFB10, NME7, NUDT16, NUTF2, PLLP, PNMA2, PRG4, PRLR, ROR1, RPUSD4, RSAD1, SHISA5, SMARCA2, SPOCK1, TOR1AIP2, TOR4A, TPST2, TRMT1, ZMIZ2, ZNF891
Column: thnov15p9091s1.pdf-56-ENSG00000114529

Genes (46): ALPI, ASRGL1, C6orf132, CALHM2, CARD10, CBX3, COMT, CPD, CYP4F3, DCP1B, DRG1, FGGY, FIG4, GABRQ, GATB, GOSR1, GPN1, GRID1, HDAC5, HERC6, HIBADH, KCNN4, LAMTOR4, MAPK9, MCTP2, NOL8, P4HA2, PARP4, PDE4D, PRKCD, PTGES2, RFT1, RPL3L, RPTOR, SEPTIN4, SLC20A2, SLC23A2, SPATA20, SRGAP2, TOX2, TPM1, TTK, YWHAH, ZC3HC1, ZNF33A, ZNF76
Column: thnov15p9091s1.pdf-57-ENSG00000280789

Genes (46): ACTRT3, ADCY7, ATP1A1, ATXN7L3, BABAM1, CDH3, CSGALNACT2, CYB5B, EMP1, EMX1, EPC2, ERAP1, FAM222A, FLOT1, GAS6, H1-2, HDHD5, HSD3B7, HTR7, LRP1, MANBAL, MAT2B, MTERF4, NME2, OGDHL, PBX1, PCGF2, PCNX2, PIP4K2A, PLEKHA7, PRSS23, PTPRS, SLC2A3, SLC7A8, SNX2, SPATA31H1, SV2B, TARDBP, TMEM109, TMEM140, TMEM38B, TMEM74B, TRAK2, TRMU, WDR43, YWHAQ
Column: thnov15p9091s1.pdf-58-ENSG00000213178

Genes (46): ASB9, ATIC, CASK, CAT, CCDC43, CENPA, DDX27, DENND4C, DIDO1, DLST, E2F4, FAM89A, GATD3, GRINA, HEG1, HPD, JMJD8, JPH3, MTA3, NABP1, NFYB, NOSIP, PCTP, PITPNM1, POPDC1, PRDM10, PSMB9, PSMD12, PSMF1, PTPN13, RBP7, RPL8, SARS1, SCARA5, SEMA7A, SMU1, TBL3, TLR3, TNFRSF11A, TRAIP, TTC13, USP36, YARS2, ZBED1, ZDHHC7, ZNF852
Column: thnov15p9091s1.pdf-59-ENSG00000106689

Genes (46): ABL1, ADGRE1, AGTPBP1, ALG12, ATF7IP2, ATP1B2, CDK18, CEBPG, CELF5, CHCHD4, CNNM2, DDX41, EIF3K, ENC1, FNTB, FUS, GATAD2B, GPT2, ITGAX, IVNS1ABP, KCNQ2, KIAA1958, LOC102724159, MID2, MPC1, MRPL41, NCBP3, OPLAH, PEX14, PGK1, POLR2J3, PPP1R37, PRELID1, RIN2, RPS18, SAMD11, SLC26A2, SLC35D4, SMG8, SRXN1, TLCD4, UBA1, UBR7, URM1, USB1, VPS11
Column: thnov15p9091s1.pdf-60-ENSG00000078403

Paper: PMC12439337 (part 1 of 2)
